Gene lists read by software from the paper's tables and supplementary files (Rummagene). Names were converted to human gene symbols, whatever the organism studied; row order is not kept.

Genes (5): IL10, IL17A, IL1B, IL6, TNF
Column: cancers-13-00734.nxml--Mediators
Caption: and IFNs have been shown to have a role in the development of CRC (**Table 1**)  Correlation between inflammatory mediators, CRC, and gut microbiotaTNFNF-κBIL-1IL-6IL-10IL-17IFNs

Paper: PMC7916585
